Paper: PMC11356066
Gene lists read by software from the paper's tables and supplementary files (Rummagene). Names were converted to human gene symbols, whatever the organism studied; row order is not kept.

Column: medicina-60-01224.nxml-Table_1-Gene
Genes (9): RUNX2 DKK1 CLDN11 TNFSF11 SPP1 GAPDH BGLAP LRP5 IBSP
